Paper: PMC13552318
Gene lists read by software from the paper's tables and supplementary files (Rummagene). Names were converted to human gene symbols, whatever the organism studied; row order is not kept.

Column: v2.xml-Table_5-Gene
Genes (8): AHRR CNTNAP2 CYP1A1 EXT1 GFI1 MYO1G RUNX1 TTC7B
